Gene lists read by software from the paper's tables and supplementary files (Rummagene). Names were converted to human gene symbols, whatever the organism studied; row order is not kept.

Genes (8): RPLP0 YWHAZ ACTB PPARG PPIB B2M GAPDH HMBS
Column: pone.0121280.s003.docx-0-Gene; pone.0121280.s004.docx-0-Gene_Name
Caption: Sequencing results of PCR products from the amplification of primers of reference and target genes designed for this experiment.(DOCX)  Click here for additional data file

Genes (6): YWHAZ B2M HMBS PPIB GAPDH RPLP0
Column: pone.0121280.s005.docx-0-Longissimus_dorsi_muscle; pone.0121280.s005.docx-0-Biceps_femoris_muscle; pone.0121280.s005.docx-0-Combined_group
Caption: and B2M exhibited substantial variation in all sample groups with SD values exceeding 1 (**S3 Table**)  Reference genes stability calculated by BestKeeper based on CT.(DOCX)  Click here for additional data file

Paper: PMC4368700
